Gene lists read by software from the paper's tables and supplementary files (Rummagene). Names were converted to human gene symbols, whatever the organism studied; row order is not kept.

Genes (8): HMGCS2, GNPNAT1, ASRGL1, CTBS, ACOX1, LPIN3, CHST1, NAGLU
Column: ol-16-03-3447.nxml--Unnamed_0
Caption: best combination of biomarkers. Eight genes were selected for further model development (Fig. 1A; **Table II**)  Univariate and multivariate Cox regression analysis of candidate genesVariablesCHST1ACOX1CTBSGNPNAT1NAGLULPIN3ASRGL1HMGCS2

Paper: PMC6096182
